Paper: PMC10203545
Gene lists read by software from the paper's tables and supplementary files (Rummagene). Names were converted to human gene symbols, whatever the organism studied; row order is not kept.

Column: Table_2.xlsx-MG63_Unique-CNTNAP3C
Caption: Click here for additional data file
Genes (1122): GDF10, ADGRF4, UGT1A1, PRSS55, CYP4F11, SIRPG, MORC4, TCF7L1, SERF1B, ARHGAP24, PGBD5, SCN9A, CDRT15, ADD2, RIN3, AMBN, DRGX, TAS2R10, GAS1, LMO2, TECTB, AOC1, PLA2G2C, SULT1A4, KCNC1, CD8B2, USP17L2, CRACR2A, NLGN1, KRT77, C7orf33, KRT39, TMEM150C, ZMYND11, TBC1D3, SPATA46, CERKL, EN2, HSPA12A, GCM2, ANKFN1, SHISA3, CCL3, KLRG2, DOC2B, IFNA1, OR4F21, GPR6, XKR6, GIMAP6, SLC7A9, EPHX2, NLRP7, ZNF43, GPR37, LY75-CD302, DEFB1, LOC100533997, GPRC5B, NAT1, IL33R, GSX1, MYH4, OR11H2, IFNA14, TCL1A, HHLA1, AMTN, GSC, PDX1, SIRPB1, ADAMTS18, SLC6A1, FITM2, IL13RA2, FCGR3B, MFSD6L, CDC14C, KRTAP9-1, ESR1, KHDRBS3, TTN, CALCRL, NELL2, LRRC38, QRFPR, PRR20G, EPHB3, LOC107986800, GALNT18, USP17L7, TAS2R19, BPI, SV2C, LONRF2, USP17L17, NEB, ADAM2, CCL20, ABCA9, SAMD3, ABCC8, OPRPN, KRTAP6-3, GALR1, RPS4Y1, ACTC1, NRG4, SEMA3A, CNTNAP4, SLC24A4, POU4F3, SCN4A, AKR1C1, OR5H2, PTPN20, CHRNA10, DCAF8L1, DMBT1, CCSER1, SAA4, BACE2, TESC, LCE1F, OR14A16, SCN3A, SPESP1, ZNF726, FMN2, SLC6A15, SCGB1C2, KRTAP16-1, ZNF618, OR2B3, STC1, PRAMEF20, PCDH15, CCL3L3, GSG1L, CYP4F3, FOXB1, CHL1, LOC107983983, C5orf58, SLITRK6, DNAAF6, DBX2, CHRNA2, ZNF705D, CD8B, ZNF429, GUCA1C, ELSPBP1, OR10H4, FAM236D, WSCD1, USP17L1, HS3ST1, SOX7, CRLF2, SCN7A, NECAB1, SLC35F3, OPCML, LCE1E, MYOD1, SHISA2, DEFB126, TP53AIP1, UGT1A3, PDZK1IP1, C6, SLC19A3, OR1G1, ERVFC1, TMEM132B, ANKS6, SGCG, ABCC4, DNAH9, OVCH1, OR1D5, COL3A1, AMER2, CST5, LMX1B, CPB1, MARCHF1, RAB40AL, FAM163A, CLEC2L, ZNG1A, TMPRSS4, TAS2R31, KIR3DL1, LRRC37A2, RTP1, KRT82, CDS1, USP17L13, BEX1, SMN2, EBF2, MPDZ, OR5AC2, ATP1B4, ARHGAP8, INSYN2B, SDK1, CCR4, OR11G2, TCL1B, LDB2, KCNK2, TLR3, MYRIP, ZNF516, OR2AJ1, CCDC73, LRRTM2, IL20RA, HTN1, FRMD5, SPDYE4, IFNA7, PAK5, IFNA10, GJD2, CNTN5, PRDM9, SCARA5, CLEC19A, IL33, NPIPB4, IMPG2, NOX4, KCNC4, ZFPM2, TUBB8, LOC105375112, ZNF831, ZNF658, CCL4, LACRT, BPIFA1, C1orf226, FGF4, DNER, SLC22A11, CCDC42, KRT2, AKR1C2, PLXNA4, CCDC63, LCP2, PTH2R, BSPH1, PRSS2, MUCL1, OR10G7, FABP9, OR2L13, SIRPD, SCN8A, ATP12A, PRAMEF17, BICDL1, MRAP2, LOC101929601, CCL23, GGTLC1, CD226, FLT1, SRY, FAM124A, FREM1, OR2AK2, EIF4E3, LOC102723971, CYP4A22, PRSS1, CLNK, OR6B1, DNTT, RIT2, KRTAP22-1, ZDHHC23, FAM237A, GIMAP5, EPHB1, NFASC, CACHD1, ANKH, ADGRA1, IFNW1, ADAMTS19, NALF1, GIMAP1, KRTAP9-2, KRTAP19-8, EN1, IL9, LVRN, KRTAP20-4, ZNF705G, FYB1, ABCB11, NOMO2, CHRNB3, PVALB, COX7B2, OSTN, DHRS9, CST1, FAM90A26, UGT1A6, TC2N, TMOD1, KRTAP20-2, OR5P3, EDAR, BTNL9, GPR42, GLUD2, LOC105375107, FMO3, HCLS1, KYNU, MUC6, ERICH1, PLCB1, SH2D1B, NSUN5, CHRDL1, ARHGAP20, TBL1X, KRTAP22-2, LY75, ADIG, ZNF354C, BOLA2, HTR2C, OR4D5, KCNV2, MC5R, C5orf46, CIMAP3, OR5K3, FBN3, ZNF486, SIAH3, IDO1, CYB5A, DAW1, TEX13A, NANOGNB, NEUROD1, DEFB103A, CADM2, GNAT3, LCE4A, GABRA2, LAMP5, OR13A1, SPATA19, ZNF596, LOC100129098, RSPO4, KRTAP29-1, CCL18, PRKX, TSHZ3, GOLGA8G, LYN, PROK2, OSBPL6, ZNF681, KANK4, FKBP6, SPON1, OR1E2, LAMA1, KCNJ3, KPRP, PTPRQ, KRTAP4-4, FAM3B, DEFB103B, PRR23C, FABP4, PIK3R5, SLC22A12, SGSM1, CA3, CCL15, RIPOR2, TAS2R41, PLA2G2F, IL1RAPL2, CACNG1, NOX1, MAL2, EPB41L4A, HIVEP3, SPAG11A, LOC107984203, FBXO25, MC2R, GABRG3, AQP9, SCGB3A1, NGF, PRMT8, LCE2D, ZFR2, TPBGL, HSD3B2, OR10S1, GASK1A, LOC107985149, CSF2RA, PNMA3, ADH1C, CBY2, RNF128, B3GNT5, H3Y2, KCNK13, CARD18, CR1, SOX17, SLC2A14, MYOC, KCNT1, EDNRA, MSR1, RP1L1, GATA3, NCR1, LCE3D, MCF2L2, ZNF675, BRINP1, SVOPL, LYZL6, LOC102723996, KLRF1, C10orf67, KRTAP6-1, OR10G8, SCN10A, CCL16, SYCP2L, KRTAP20-3, STMN2, AKR1C4, IFNA16, TMEM191B, OR1E1, OPN1MW, SMOC2, ZNF705B, SPMIP5, PDE1B, SULF2, ISL1, SCGB3A2, LCE3A, SPPL2C, RSAD2, ST6GAL1, CMPK2, FGF12, DYNLT5, CSNK2A3, KRTAP9-8, IDO2, SLC1A1, PI3, ZNF714, SYCE1, GAS7, TNFSF15, CR2, PDE9A, PARD6G, CCR5, AMPH, FAM174B, SLC47A1, NEUROG1, FAM20C, MAL, PROSER2, DACT2, SPRY4, SPATA6, ARHGAP22, LRRK2, CYB5R2, TLL1, PIK3C2G, SERTM1, IQSEC3, PDE10A, TSPAN19, CYP2A13, ZNF85, OR10G9, ERICH6B, CDH12, SLC27A6, CDH6, PDGFA, NR1I2, USP17L3, CACNG6, KRT76, NSF, OR10G4, NPS, MROH9, SEMG1, GOLGA6L7, DOCK8, GPR142, KCNQ3, TBC1D3I, GZMK, PROP1, CNTNAP3B, MEP1A, SLC46A2, EMB, ZNF583, CA10, SOHLH1, RIMBP3, PPP1R3A, SAMHD1, DEFB121, IFNA21, TENM4, PLD5, UGT1A9, SMOC1, IL38, KY, ABCA8, GRID1, LIPK, CD200, ANKRD66, CR1L, SLC30A10, OR11L1, ABCC9, RAB6C, IFNA17, PPP2R2B, ASTN1, RTL1, KLRF2, BOLA2-SMG1P6, KIF1A, OR7C1, CSN1S1, USP17L4, OR2AG1, PRR5, USP17L8, KRTAP4-3, KCNJ5, ENO4, SPINT3, OR2L8, ST8SIA1, LHFPL4, FAM181B, CLEC1A, PCSK6, VGLL2, LBX1, ADCYAP1R1, DGCR6, KIR3DL2, SMIM23, CERS4, LRRC30, DEFB135, LRRN2, TENT5C, F8A1, FLT4, HAND2, PTX3, APLP1, MPPED1, SLC22A6, REG4, ADAM28, MUC7, SHH, KRT3, CPA3, PLA2G2D, INSM1, PKP2, OR2L2, CLEC12B, PGCKA1, LRIG1, NCF4, TBR1, POMC, TSBP1, EIF3C, SCN4B, HS6ST2, GOLGA6L4, TAS2R20, NPY5R, RFTN1, ST6GALNAC5, EFCC1, MAPT, NEUROG2, UGT3A1, ZNF879, ST8SIA6, TRHDE, SMIM35, ERP27, SIM2, LOC107987067, ZNF521, NR5A2, CST2, BMP5, PMP2, VNN1, SOX3, EBF3, EPHA5, TDRP, CACNA2D1, TAS2R50, ZSWIM2, POM121L2, LRRC63, LCE3B, FAM86B2, ADAMTS12, ARHGDIB, SULT1E1, SPINK5, POU2AF3, PLA2G2A, SLC15A1, POU3F3, CA2, RIMKLB, ADAMTS2, TBC1D8B, FCAR, OVCH2, NKX6-1, OPRK1, ZFY, PRKAR2B, GRIN2A, GREM2, MAGEC2, KRTAP9-7, EPB41L4B, PRR5-ARHGAP8, SMLR1, LRRC18, IRX2, DEFB4B, KRTAP9-4, PLA2R1, SPATA22, MINAR2, LRRC70, NLRP2, HDGFL1, GLT6D1, ALDH1A2, HELT, OTULINL, TOX2, PRH2, ZDHHC11B, KRTAP9-6, SLCO2B1, CYP2F1, CSTF2, SDR42E1, EPHB6, CCDC158, NPY, MYH13, DISP3, OR7A10, PRAG1, TRIM50, OR2T8, PTP4A3, OLIG3, ZNF679, ALOX5, CLEC12A, UBD, UGT1A7, KRTAP9-3, IL18RAP, UBXN10, VPS41, LOC107987004, PRAMEF19, PLPPR4, UGT1A4, CARD11, TBC1D3B, TAAR2, CCRL2, ZNF334, SLC6A17, PLA2G5, GABRA4, KRTAP4-1, LY6E, TAFA5, LCE3E, LONRF3, SLCO3A1, WIPF3, IFT27, BRINP2, OR4F5, PLPPR5, UNC5A, GP2, PRAC1, DEFB4A, HRG, RGPD3, CATSPER2, SPRY1, IFNA4, SEPTIN10, ZCCHC12, C8orf74, RNF144A, LCE2B, TEX29, OR2L5, CLSTN2, MYT1L, CATSPERB, NOS1, SLC18A2, IL36RN, ZNF730, KRTAP19-7, SELP, PDE6H, IL18R1, DEFB109B, ADAM23, OR6T1, SPATA31A6, FAM9B, KCNA1, TEK, AJAP1, ZBTB16, MYL2, STXBP5L, LIPN, DEFB104B, RGPD1, KRTAP17-1, KIAA1210, BTBD17, GALNT12, WASHC1, CTXND1, WDFY4, CCR2, CYP4F8, TEX13B, KRABD1, PEX5L, LY6L, KCNA10, PHYHIPL, HTR3A, SHROOM3, LOC105375116, GABBR2, NPR3, SERPINB12, SFTPD, RIMS1, OR10G6, SRD5A2, FBN2, TMPRSS3, PDPN, TMEM200A, TFF3, POU6F2, HK3, CLEC2A, C18orf63, LCN9, CLDN2, PRSS54, FAM110B, HOXB13, SPAG11B, EIF2S3B, ADGRG6, CT55, ARL17A, SLC17A1, MTUS1, ZNF718, RGS7, C13orf42, NTN1, NXPH2, USP17L11, CYP11B1, CYTIP, ADH7, SLC9C1, TYR, DEFB128, TBC1D3K, ADAM30, KRT23, BMP15, ASPA, MS4A15, ATP13A5, KLF15, GIMAP1-GIMAP5, P2RY1, WASF3, SAMSN1, CCL14, HMGCLL1, DYDC2, SLC26A7, CELF2, AKR1C3, PIK3R6, LY6H, TRAT1, MYH2, LOC101059915, EDA2R, PDCD1, DNAAF11, SP8, SULT1B1, FFAR2, PDGFD, GPR27, PCDH10, RPSA2, KIR2DL4, DLGAP1, ARX, KRTAP9-9, OPN5, SOX21, PPP1R1A, DIO3, TACR1, FAM86B1, TGIF1, RERG, C8A, ACR, OR1D2, PRLHR, USP17L12, FIGLA, C10orf71, GTF2A1L, TMEM163, SLIT1, TAS2R13, OR10D3, C8orf48, FAT2, SOWAHC, GML, KRT84, CLMN, FBLN5, AICDA, EIF3CL, RDM1, ICOS, ADGRG2, ITGA8, PDYN, USP17L15, NUP62CL, VEPH1, DYDC1, IGSF9B, GPR78, DEFB125, SHOX, ABCB5, KRTAP21-3, KRTAP19-6, ESRRG, RABL2B, KRTAP6-2, MYH8, LRAT, KRTAP4-2, SUPT20HL2, ZNF595, SLC8A3, SLX1B, AMBP, MYOCOS, HTR4, DGKG, WNT2, TAAR1, CADPS, MFAP5, GJB5, GLRA3, SLC25A48, CLEC1B, MYH1, CSN2, RERGL, GRM6, CPPED1, KCNK9, CCK, PNMA6A, LCE2A, KCNN2, DMRTA2, BTBD8, ADGRE1, KCNJ8, ZNF430, MSTN, PIWIL3, INSL5, BPIFB1, BEND4, FAM153A, LRFN5, ARSF, GNAO1, CPXM2, LOC101929627, TEX51, OTOL1, GRIA4, HTRA1, NCKAP5, FZD10, STATH, PTCHD3, SDK2, SCUBE2, MAGEA10, SLC22A8, BPIFA3, HTR1E, OR2J1, DEFB119, KIF19, HTN3, ZPLD1, OR5H6, KPLCE, ALKAL1, HGF, CLDN10, LAMB1, CCDC141, LRRIQ1, GIMAP2, OR4F17, JAM3, FEZF2, SHROOM4, KCNK1, FGF7, CYP3A7-CYP3A51P, PLAAT1, ITGA9, AMELX, IL36B, GMNC, TUBB8B, LAMA2, RBPMS, EDN3, CYP3A4, ADAMTS20, KCNF1, PTGS1, OR6A2, KRTAP20-1, NPIPB11, MFHAS1, DCD, CLEC2B, UGT2A1, CYP2E1, OR3A3, FABP12, XIRP2, TYRP1, NPY1R, GGTLC3, ADRA2B, HSD17B2, CRB2, CLEC4C, ADH1B, OR2L3, SPSB4, LCE1D, THEMIS, BTC, GJB4, ANKRD30B, DRP2, KRT73, SLC35D3, TESPA1, ZNF736, CYP3A7, DKK2, GATA6, CCDC175, PRAC2, MAGEB10, ST18, R3HDML, C16orf82, USP17L10, PAPSS2, OR5K4, NANOG, LCE1C, FOXD4, PSAPL1, RPL10L, DLGAP2, KRT1, HNF1B, RTP5, MYEOV, SPOCK3, FGF3, TAS2R14, LOC101060341, SCN2A, CLEC9A, FGF16, UBXN2B, ZNF662, OCSTAMP, PRR29, MARCO, SGIP1, CCL4L2, SPATA31A7, MDFIC2, H2AB1, TAF4B, OR7A5, SULT2A1, LCE3C, PHACTR3, PTCHD1, SLCO6A1, CPA6, EYA4, TRIM58, UGT1A5, NKAIN3, COL4A5, DEFB104A, LCE2C, POU2AF2, SOX11, RPL39L, PRODH, CYP11B2, OC90, KIR2DS4, CCDC88C, NANOGP8, MID2, OR2W3, RP1, ARNT2, OR8D4, OR2B11, EPHA6, VWA5A, GFRA4

Column: Table_4.xlsx-LM7_underrepresented-DMRTA1
Caption: Click here for additional data file
Genes (730): MAP2K7, ZNF699, TNFRSF10B, HSP90AB1, CDC27, COQ9, DENND6B, MT1E, B4GALT4, COMMD10, DNAJA2, PUF60, MAGI2, MLX, RAI14, PARD3B, AHCYL1, STX4, NT5E, ZNF543, CD44, SLC43A3, NCOA5, UCKL1, USP16, RUSC2, IPO13, PTPN1, TMBIM1, PLEC, GDAP2, SLC9A8, MAP10, MRPS35, METTL26, TSSK6, TCAF2, AGPAT5, RGS3, TRIM13, LZTR1, RNPEPL1, NUDCD1, CNP, ANXA11, SLX1A, CAT, DENND2B, SPATA24, PRR7, BCL3, TRPM7, TRAM1, AEBP2, RPL35A, ZFHX4, OBSL1, PPFIBP1, GOSR2, GATD1, LPIN1, SSR3, AKIP1, CD59, IFITM3, AATF, GPAA1, PLEKHH3, NDUFA13, CDC37, ZBTB45, MOB4, BOLA2-SMG1P6, HARS2, SREK1IP1, MC1R, NAF1, WDFY2, SEC62, C6orf52, ADAMTS1, SSBP4, NSD1, SFXN1, MRPL4, PCMTD2, ANKRD52, PEDS1-UBE2V1, ESD, ARMC5, CSNK1G3, SEC11A, C5orf24, PDCD5, DCTN6, EEF1AKMT4, JADE2, SMAP2, BORCS8-MEF2B, DTWD1, RMDN1, PGGT1B, CD46, SLC25A39, FLYWCH2, ANKS1A, ANGPTL2, NINJ2, RFC4, ETFDH, PTDSS1, NLRC5, C5orf22, SCD, TCHP, NCEH1, TUBB6, IRX5, PSMD8, TSNAX, TXNDC15, RPN2, EIF2B5, SIX5, PKD2L2, HSP90B1, ZC3H10, ZNF689, KIAA1614, LYRM1, LY6K, MRPL14, CNOT1, PDSS1, ASAP1, FBXO22, PKD1, PRR14, IK, PSCA, ACP2, AGO2, NDUFS2, ITPKB, WDR5B, TAF5L, RBM4, SPARC, MROH8, ANKRD33B, RAB11FIP3, RNF145, SLX1B, DUS1L, TRIM8, DELE1, TOMM70, BNC2, OSER1, RNF38, NUP93, PGAM5, MAP3K7CL, ZFP36, TRIB2, HOXC10, ST3GAL3, AP3S1, SEPTIN9, HOXB6, POLK, ORC4, KDM8, ZHX2, HAUS6, ADAMTS5, SAXO1, RAB24, DDX27, WDR83, TUFM, UBE2Z, ACLY, RFXANK, PLSCR4, ZNF584, HOXB2, DCP2, ATP13A1, GTF2F2, HERC4, C4orf46, ZMIZ1, H2AC14, FAS, HEBP2, MXRA8, GLUL, BLOC1S1, RAB8A, RGMB, DCUN1D4, IRX3, GLO1, EEF1D, SH3RF2, ARIH1, EGLN1, RNPEP, ZNF623, PET100, PHACTR2, DPM1, TAF13, GFUS, ZMAT5, YEATS2, ARID5B, KIFC3, TRAPPC4, TLE3, TMEM107, DSCC1, SLC2A1, RPL37A, H2BC14, BOLA2, RPS21, HRCT1, ATP5MC2, G6PC3, PKIG, CCT3, ITPRID2, IGF2BP2, ADPGK, SLC35B2, RPL30, BFAR, ZCCHC2, SQLE, TEFM, MT2A, PSME3IP1, UCP2, MAP2K1, HINT2, PCNP, USP8, SOCS2, RPRD1B, STING1, PSMA5, PYCR3, IFIH1, SLC15A4, NPEPPS, ST3GAL1, PLEKHO2, CPED1, SERPINH1, AVPI1, TIMM44, IER2, DLGAP4, LAMTOR5, FOCAD, MRPS34, NSMAF, PHLDA1, CHID1, HOXA10, LINS1, PPP3CC, RAD52, CEPT1, SUPT5H, NMT1, ZC3H7B, RBL1, HDIP1, DBNL, RPS27L, PGBD2, PSIP1, QSOX1, GALK2, ARHGEF39, BICD1, EFR3A, SLC11A2, PA2G4, DROSHA, DPY19L4, AMPD2, SHARPIN, RSPRY1, RPL24, TM2D2, NDST1, ACTA2, ZNFX1, ZNF574, MYOF, CLTA, UQCC6, MGST1, TFG, SLC35E1, YARS2, PKM, DMPK, ANGEL2, ADSS2, FIP1L1, AKAP8, NDFIP1, DENND2A, YAE1, RPL26, TIMMDC1, RAVER1, NFIX, WDR73, B4GALT5, PFKL, MBD5, DUSP5, METTL9, PEX12, TBL3, GLIPR1L2, EPS8, SPRYD3, SMARCD2, LPAR1, MEF2C, NCBP2AS2, TSPAN4, HEATR6, STAT1, PRRC1, SCO1, RAB22A, BCAT1, GRAMD1A, ZNF629, GNAI3, COA6, DRAM2, PDE7A, AMZ2, GNE, SNAP47, TMED4, PHB2, STRIP1, HACL2, ZNF747, KIAA0930, FBXO38, TBX15, ARFGEF1, ETV1, SENP5, URB2, ERCC6, RRAGA, CCDC80, RCBTB2, MINDY2, CNST, MGLL, SLC3A2, DDOST, HOXB7, CALM3, ASB7, SCAND1, ATP13A2, RHOBTB3, IFIT1, DSN1, UBE2V1, YAP1, CERT1, TAF11, SRA1, PAQR8, PCM1, RRN3, USF3, DLAT, VDAC3, SUGP1, SRP14, TBC1D9B, CWC27, ATP5F1C, ASPH, ERAP2, CLCC1, EDN1, MYC, TFB2M, COPS2, JUNB, MRPL32, SNRPC, ITGA5, RPS12, ZNF598, ZBTB47, CREB3, TRAP1, IMP3, KCNMA1, TLN1, CD63, NDUFA2, MAF1, RPS2, CAVIN3, ACACA, NR2F2, RALGPS2, SHMT2, FBXL12, DPYSL2, TMEM63B, TPM2, EEF1AKMT4-ECE2, RIOK2, UBXN8, ACAP2, DYNLL1, MYO10, MAP3K14, ZNF830, CFAP119, DENND3, B4GALT7, HOXA3, NCK1, UTP23, TPD52L2, METRNL, TPM4, DDX49, YBX1, ZNF496, RPS28, DIPK2A, CALR, NEDD1, TGFB1I1, TOLLIP, CSKMT, DNM1L, PEDS1, H3C10, ADAM9, SLC25A6, HM13, NAA60, PRELID1, SLC25A46, ATP5MK, NFKBIZ, MCM3, UBE2C, GLIPR1, MTDH, KCTD13, PGLS, BORCS8, CDCA3, TANK, CCDC134, CAST, ZNF146, CYRIB, HERC1, BLTP3A, DCAKD, AKAP8L, TMEM14C, PPID, LARP1, KANK1, STK17B, GSTO1, FHIP2A, OGFOD1, UHMK1, TLCD1, FER, SEPTIN8, TACC1, ATP2B4, HERPUD1, MAGEF1, TEX264, TMED7, KIF22, COPG1, CRIM1, STAU1, DHFR2, RRP1, GPSM1, MVP, KDSR, SERTAD3, TSACC, ZNF565, GCA, RPLP0, CCT6B, ERC1, PARP10, DRG1, TRPS1, ALG3, PVR, ZNF497, MELK, SPATA9, VASN, RRAS2, MACROH2A1, FAM227B, RRP8, KDELR1, SRSF9, ZNF764, EYA1, ZNF48, MPG, CLPX, EXOSC4, ZNF441, WDR83OS, SEC22B, PPP5C, TNRC6A, RPL37, ZGPAT, EFHC1, NAGLU, TIMM50, ADSL, HARS1, H4C12, RASA1, ZNF580, TTI1, EIF4EBP1, FAR2, MRPL34, NDUFA7, CDIPT, PRR14L, CLK4, PDLIM4, DAB2, RPS23, BICC1, LSM4, CXXC5, PHLDA3, TPM1, ILK, TMEM64, ZNF692, NUDT21, SLC25A24, DVL3, ASAH1, TRIM23, RPS25, PSMC3IP, EME2, HNRNPM, MMP2, ZBTB43, ZEB1, CDR2, SOCS6, ZFAT, USP46, ARHGEF2, ADM, RNF40, CARHSP1, JMJD4, PALB2, UBE2G2, GPATCH8, MPZL1, LNP1, NDRG1, ADPRM, LTBR, C8orf44-SGK3, SRGAP1, PHPT1, ARFRP1, PPP1R9B, RELA, ZIC1, TOMM20, RPS6KB2, DRC9, CDC42SE2, DPYSL3, CD82, NME1-NME2, TMEM14B, ITGA3, SMAD3, GOLGB1, MTAP, SPAAR, PLPP3, GPX1, JRK, TIGD5, GLIS2, NSUN3, RANGAP1, GADD45GIP1, LASP1, CDCA2, GRHPR, ABCB10, GINS3, GNAT2, LIMA1, PTK2, EIF3H, VEGFC, CAPNS1, SLC1A5, COL6A2, CD47, UBALD1, CLK3, NRN1, SMAD5, SLC25A3, RPS24, SH2B1, KATNB1, DNM2, TAF2, XAB2, ARL8A, MAU2, EMP3, GANAB, EFNA5, CCNH, NME1, NHERF1, RNF14, GALNT2, DECR2, CCDC107, YTHDF1, RTEL1, MARVELD1, HK2, STX10, ATP11B, ZSWIM4, CDKN2A, VCPIP1, PITX1, TNS2, MRPS30, CASP4, CHIC2, RPS6, ELL, LSM5, ATP5F1B, TNPO2, NCBP2, CEP120, UQCR10, TXNDC11, IMPACT, ALDH1B1, SAYSD1, MRPS23, ABCF3, FBN1, HPS6, TSKU, WDR26, ARRDC3, ZMYND8, GPATCH1, CHD9, TMED7-TICAM2, ZNF121, BOLA2B, DCTN5, ANXA6, CIAPIN1, ZNF710, CYC1, NR1H3, EIF4A2, SEC61A1, DGCR6L, COPE, CYP4V2, GSK3A, AP1M1, CCNF, WDR3, EMG1, RREB1, CRTC2, ENY2, ETFA, MRTFA, EXT1

Column: Table_3.xlsx-LM7_Unique-STAC
Caption: Click here for additional data file
Genes (567): POTEH, NPSR1, RAB3IP, DAO, GALNT17, RLN1, C6orf118, SPATA31D1, MMP27, MAGEB2, SARDH, IL20RB, SPRR1B, MPPED2, LRRC53, GPHN, PCDHB2, GRM3, ELOVL7, DSG4, CT45A2, KCTD8, DEUP1, KLK6, DNAJC6, DLX6, ANO5, KRTAP5-9, LRRN1, LOC105378947, OR52E5, LOC102724594, WSCD2, TEX35, PAPPA2, SHISAL1, SYK, TRPM3, KRTAP10-9, KCNH1, SLAMF1, IL1B, BEST3, MEPE, RGMB, KHDRBS2, PKHD1, PTCHD4, PRAMEF4, UGT2B17, SPRR2D, MEP1B, DCSTAMP, CCR3, ZNF732, TENT5D, HDX, OR1N1, DSCAML1, BARHL2, CFAP221, SLAIN1, RAB38, FAM78B, CFAP107, MDGA2, ZNF385B, CT45A8, TENM3, OR56A5, PCDHB1, ST6GAL2, KLF8, OR52E8, APP, LOC100652777, CXXC4, DTNA, N4BP2L1, OR10J4, BPIFB2, CRP, OR14I1, USP51, TRPC7, RAX, LYPD6B, KIF21B, ZEB1, INSL4, ALDH3A1, NTRK2, GLDN, B3GAT2, SI, INSYN2A, PLPP4, CT45A9, GPR65, AASS, COL6A1, OR5V1, DAP, SPRR2A, NSG1, PRAMEF2, ZNF716, MTAP, DEFA3, RASGEF1B, ATP6V1G3, MYBPH, OR56A4, NAP1L2, APCS, CNNM1, ONECUT1, EHF, DSG2, PPP1R2C, HOMER1, PROX1, PABPC5, NDRG1, SPACA1, ADAMTS9, KLK5, CIB4, KIF2B, LIPJ, RFX7, DPYS, SCFD2, CAV3, CHRM3, OR1J4, ETDA, PRAMEF11, SLC47A2, OR10J5, AGMO, LOC107983989, CACNA1E, MAGEB1, CEACAM5, OR8U3, DUSP21, H3-7, TMPRSS2, MGST1, OR5T3, STXBP6, GLRA2, PROM1, COCH, LOC105375817, LOC105379198, ADCY2, OR8B2, LRRC4, LOC105375816, OR8J1, CYP7B1, CAPN14, GIMAP7, AMOT, OR14J1, AR, CNGB3, DTHD1, NRXN3, GRIA2, SH2D4B, OR2T27, ASCL2, ZNF626, MYL1, CADM1, LPAR4, MAP9, SIX6, GRM5, RBPJ, MAGEB4, CSAG2, GRM8, FSHB, SPRR2G, FEZF1, UBTFL1, DEFA1, CEACAM4, TMEM200C, KIRREL3, KRTAP10-11, HMGN5, OR56A3, GYPC, KIAA1217, DYNLRB2, MAGEA3, NKD1, PLBD1, ADAM7, UNC5D, BACH1, CTAGE6, TNFRSF11B, BRD7, AQP12A, H2AP, KRTAP5-10, OR4A16, TREM1, ANO4, SALL1, SERPINE3, MPEG1, CNTN6, CCDC196, TECRL, PDGFRA, ERBB4, SALL3, MAT1A, PLA2G4D, SPAM1, OR5B21, ANGPTL3, PLSCR2, GRID2, IZUMO1R, SNAPC3, ATP2A2, XRCC3, CFHR4, ENTREP1, CD48, AADACL3, ADAM19, GPR137C, RUMY3, C1QL3, SPMIP9, SYT6, RFPL4AL1, ASIC5, AADACL4, GAPT, SPDYE17, VGLL3, MAGEH1, ZIC4, ARHGEF26, FBXO11, EDDM3B, UGT2B28, CHIC2, CNTNAP5, EXT1, ADAM32, RADX, C8B, GCNT4, MEAK7, MAP2, ATXN3L, OR8H1, SPRR2B, MAGEA12, RIMS2, KRTAP10-10, PON1, ZC4H2, SPANXN2, CSNK2A2IP, LOC102724200, NTRK3, SAMD5, LEF1, JUN, TTR, FHOD3, TMSB15B, ATRNL1, ZNF711, SUN5, SPRR2F, SLITRK5, HCN1, AQP12B, LOC105376722, CA1, IZUMO3, HCRTR2, POU3F4, NR0B1, DEFA6, GYPE, NBPF6, ACTA2, PRAMEF1, CRTAC1, GALNT14, SYNDIG1, MYC, GSX2, LINGO2, OR4A15, SOX1, OR8K3, NRK, CCDC178, GBP5, ZFYVE21, NOL4, LYPD6, PRAMEF12, REDIC1, TMPRSS15, PAQR8, ARAP2, GALC, PCSK5, TXNDC16, SPANXN1, CLIC5, SESN3, PDE5A, JAZF1, ZIC1, SNTN, ITGB1, GALNT3, ONECUT2, ST3GAL1, LOC105371253, DEFA5, CDKN2B, F5, LOC107987288, DACH1, FGFR2, MARK1, OXGR1, PLEKHG6, RNASE6, ABCD2, FOXR2, OR56A1, OR52E6, SMPX, OR8K1, OR5T1, VIP, SH3PXD2B, CHST8, TNFRSF1A, SH3RF1, OXTR, ZNF99, ZNF804A, PPL, ST8SIA2, MEIS2, SLITRK3, SNRK, GYPA, MYO1D, SLC10A4, NPHS2, FAM133A, NOG, ADGRF1, JAKMIP2, LGR5, IQCF6, UGT2B15, SLC35F1, ZNF723, WNK3, RTL3, ZNF729, SPRR3, TMEM229A, PPFIA2, TOPAZ1, NLRP8, UBE2E3, SMURF2, LIN7A, OR8U1, CD55, ADGRL3, HAS2, CCN4, POU5F1B, ZMAT1, GEMIN8, HTR1A, CNR1, WDR72, GTF2IRD1, OR52L1, CSRNP3, SYT10, SACK1B, HTR2A, SLN, CD44, C14orf39, BPIFB6, FAS, GABRQ, SPANXB1, L1TD1, FAM25C, ZNRF4, ZAR1, GOLGA8F, CEACAM7, SATB1, CX3CR1, ZDHHC15, NLRP2B, GOLGA6L22, FOXN4, ATP2C2, TNFRSF21, DLX5, MAGEB3, TMEM98, EPHA8, GPR82, OR5AK2, DEFA4, MAGEA2B, SLC15A5, NEXMIF, COL25A1, PSG11, NRXN1, MYCT1, ANXA3, CEACAM6, LOXHD1, CACNA1D, VLDLR, RPRM, RNASE1, SNURF, FAT3, SNRPN, TIMD4, TOX3, EFR3A, WDR17, DPYSL4, SLC4A10, KCNV1, HNRNPCL1, ADRA1A, FRAS1, PRAMEF7, CNTN4, NLRP13, TMEM212, CT45A7, OR4A5, ACSL6, DIRAS2, DEFA1B, SLAMF7, GABRA3, ALDH1A3, PRAMEF10, RLN2, KDM6A, DCBLD2, THNSL2, SLC25A52, SLC9A9, ZNF157, INAVA, CYP2C9, NFIB, SYT13, CHRNA7, NCR2, SLITRK1, CSAG1, SPHKAP, FIP1L1, RAB9B, COBL, DMRTA1, STAG2, RSPO3, MAGEE2, DSG3, ADCY5, IBSP, ARHGAP40, MEOX2, IL37, PTPRD, OR5AL1, TCP11X2, STK26, UGT2B4, ACTL8, SORCS3, SPACA7, MAGEA1, SVEP1, MINDY4B, MYO1H, NPIPA2, CDKN2A, PCDH11X, ATP10B, OR12D3, OR10J1, TRIM48, UNC5C, CLRN3, TMCO5A, SSH1, NPY4R2, FLG, SPRR2E, ADAMTS5, KLHL34, HERC2, CALN1, ST8SIA5, PLXDC2, CYP2C8, MMP8, NAP1L3, SPIN3, KLK4, VWC2L, OR52E4, C1QTNF9, CAVIN4, GSTA2, NXF2B, MAGEL2, IKZF1, COL11A1, EYS, MYO3A, BMP3, KRTAP5-11, IL36G, AVPR1A, DMP1, GPR34, ZNF141, BHLHE22, TDRD5, SH3BGRL, LOC102724652, NUDT11, MEGF10, NIPAL4

Column: Table_3.xlsx-LM7_motif_target_genes-MSC
Caption: Click here for additional data file
Genes (16): ID4, ID2, HBP1, HOXA9, ASCL1, EGR3, MEIS1, ARNT, VGLL1, NFE2L2, NRF1, NFE2L1, EP300, CSRP3, ID1, HOXD12

Column: Table_5.xlsx-underrepresented-MTAP
Caption: Click here for additional data file
Genes (715): TRA2B, TCF4, HIPK2, SNCG, FKBP1A, PDGFRB, CLTA, EVL, ST8SIA5, DCP1B, TNRC6B, M1AP, CPA2, ELK3, EIF4EBP2, RAB14, OR4F6, CLCA1, EPB41L2, MYRFL, IGF2R, H3C11, FUT4, RRAS2, SLC51B, NIPAL4, CTPS1, MITF, CALM2, RBM12B, ARSI, HMGN1, CNOT12, STOML1, SATB2, VCL, PRCP, CRB2, MAGI3, TOP1, H2BC15, POLR1D, ABLIM1, DLC1, QKI, NAALADL2, TWIST1, CMSS1, GLT8D2, UBE2N, SCNN1A, SMAD3, TMEM265, GLIPR2, RBMS1, STPG4, TRIR, RPL7, LIMA1, ROMO1, SLC1A7, ITPKB, DDR2, FMNL3, TBC1D10A, SLC34A1, IRX3, CSPG4, IGIP, ZNF217, FER, STAC2, TMEM92, PEDS1, MCF2L2, PNPO, FAM24B, H2AC15, GNAS, PXK, DCAKD, C17orf58, HSPB3, PFKFB3, PRICKLE2, LNX1, VDAC2, ZNF358, HINT2, CD9, ZNF148, CDK1, MAFB, MAST2, CCN4, SLC28A1, SDHAF1, CAST, TTLL4, DPP4, C5orf24, SOX15, CD44, BLACAT1, BCL2L1, UBE2L3, EFL1, HPCAL1, CA4, RHEB, KRTAP2-4, KLHL9, YJU2B, EIF4A2, STRADB, YWHAZ, IL1RAP, MAPRE3, ITPRIPL2, STX10, S1PR3, KCNMA1, STARD5, RCL1, TNS4, B2M, FZD2, ERP29, PCID2, PHC2, MSANTD4, PCNX2, SOX5, KANK1, ITPRIPL1, RPS28, TGM2, MTOR, EXOC8, RPL37A, H2AC17, SLC39A13, SAXO4, AQP11, MFAP2, RAB7A, SFTPC, ZNF668, SWSAP1, SRGAP2C, MGAT1, RPRML, ADK, KRTAP2-3, WIPF1, FAM43A, PTCH1, HSP90AB1, HAS2, CREBBP, RNF139, MEF2D, SEMA3C, FLRT2, NT5C3A, TOP1MT, UTP23, ACSL3, RANBP9, NR3C2, TMCO6, CDIPT, STMN1, MED26, BEST3, ENAH, NRBF2, CCNY, ACYP2, SUSD6, RUNX1T1, PDGFRL, ZG16B, ZC3H3, IGFBP4, JADE2, GALNT2, SMCP, RAB24, MAP7, EVI2A, WIZ, GSDMD, EFHC1, MMP2, ADRA1B, H4C11, LOXL1, HOXC11, SLC30A10, C6orf132, NSMCE1, DNAJC5G, STX1B, KLF5, ZNF638, TOB1, DAPK1, PRCD, CAMK1D, TNFRSF11B, SPNS2, ZBTB38, CREB5, EFNA4, ADORA2B, PARVA, SH2B3, ABTB2, EGFR, H4C13, TM4SF1, EPOR, DIDO1, TTLL11, STX8, TULP4, FJX1, NFKBIE, OPTC, LOXL2, ADAMTS10, ADAMTS5, ITLN2, SRGAP2B, TGIF1, SRL, RGS3, TRAM2, ZHX3, MCU, RPL35A, MATN2, ISLR, GJC1, ABR, NDUFA2, PLEC, HK1, ELOVL1, PLIN2, ARHGAP23, KCTD12, WWTR1, IRF2BP2, HNRNPAB, KHDRBS1, RBPJ, IL6, ZFHX4, MYO10, DAB2, SLC35G2, NME4, C11orf52, ATP8B2, SPTBN1, MTARC1, MRPL14, HPD, SLC30A1, TNFRSF1A, YOD1, OSBPL8, ATP5F1B, POLR2F, ADORA2A, STN1, TLCD5, MBNL1, HRCT1, LYRM1, CLPTM1L, AKNAD1, MRPL34, SNAP47, AKIP1, TCF7, FEM1C, APOE, NIBAN2, SEMA6D, CDK5RAP2, NR1D2, CAVIN1, ASPH, ZP1, LPP, NR2F2, CTSB, C1orf122, FARP1, TRAF4, HYLS1, TSPAN32, CDKN1B, SIPA1L2, APBB3, ATF7-NPFF, PARP15, AKR1B1, KAT6B, ARRDC4, PTPRC, ENO1, IGSF10, TRIM52, PPP2R5E, ZNF395, THBS4, CDV3, IMP3, SHISA4, AANAT, DPYSL3, NRN1, IL1R1, MID1, PCMTD1, PDP1, DAPK2, DSTN, CFAP20, PODXL2, PLEKHA2, TRIL, H2AC14, ENPP2, TMCC1, MACF1, ZMYM5, FBXO46, EMP3, KRT80, PAPPA2, RPS7, HSH2D, MAPKAPK2, RPS6, CD59, CXCR6, ALDH1A3, ARHGEF12, WFDC3, YWHAH, MAP3K7CL, PDLIM5, CAPSL, SARS1, ATF7, NR3C1, MED15, RDH5, CRADD, LPIN1, LAMC1, PCARE, H2AC13, ATP6V1G3, C1orf116, C6orf141, ARHGEF7, SYNPO, ILF3, EXT1, C3orf22, SAXO1, GDF15, LCE3A, FGF1, KCTD14, OSER1, NT5DC3, CALR, CYC1, IFIT5, CENPO, SND1, HTRA1, HERPUD1, MRPS14, SHARPIN, SLC35B2, PAG1, TNFSF4, BCAT1, MAT2A, SPAAR, CFH, MGLL, LPAR1, SLC16A12, CHD9, SLC38A2, BACH1, USP3, DKK3, HDAC11, LYSMD2, CAV1, RPS3, E2F1, KRT7, MIDEAS, CHAC1, ETS1, MAP1LC3C, EEF1G, BTBD16, ATP9A, ITGB5, ERBB2, YDJC, DMPK, KBTBD12, KIRREL1, FTO, FIBIN, SPSB2, C19orf67, KCTD3, SHROOM3, EIF3E, MT1E, RND3, DCUN1D1, ELOVL5, CALHM2, UBE2V1, NEDD9, GLS, LYPD1, CST6, TMEM91, C19orf53, STAU2, ADRB2, SNX18, LARP1, MIF, RPL23, PPP1R7, B4GALT5, TRMT112, SAXO5, GALNT10, SMIM3, ZNF664, TXNDC17, TMED7-TICAM2, FILIP1L, FLYWCH2, LMO7, NREP, S100A14, TENM2, ASAP1, CLN8, TMEM167B, GFOD1, AGO2, CCDC107, ABLIM3, PITPNM2, SLC5A3, RTEL1, GALK2, NNAT, OSBPL3, LIPC, CLASP1, MYMX, SERTAD4, NXN, SPOCK1, UBE2C, TUBA1C, VXN, KLF3, CELF1, CFLAR, PAQR8, ZNRF2, ANTXR1, ARHGEF39, PRELID3B, PDE4D, RBM39, DERA, CRKL, HBA2, KCNMB2, STMP1, CNBP, CORO2B, RIPOR3, HMOX2, SEPTIN9, LTBP4, SYTL3, EPS8, MATR3, NCK1, RASSF3, HOXC8, PPP2CA, SMG6, RHOF, ELL, FCGR2C, PARVB, PALM2AKAP2, PALMD, OMP, ARHGAP11A-SCG5, H3C10, TIGD5, C11orf91, YTHDF3, ZNF608, ALDOA, ZMYND8, RAB18, MT2A, ERG, MAGEF1, SPATS2L, NFIX, POU2F2, MYL12A, ARIH2, SQOR, CORO1C, SGCA, SORBS3, GIPC2, SCRG1, FNDC3B, VAV3, ARID5B, TLNRD1, MPG, ST3GAL3, ADAMTS1, VTI1A, NACC1, MYC, TACC1, OGFOD3, ZIC1, NCOR2, H4C12, CA12, HBA1, MICAL2, STYXL1, MT1X, ARHGEF37, PPP6R3, MECR, OGN, SHC4, SSH1, SULT1A4, KCMF1, OVOL3, EHF, LIMS1, EID1, SIT1, PYROXD2, ACP3, COX20, PPFIBP1, GTF2E1, EIF3H, GAD1, BDKRB2, FYN, STK36, RAPGEF1, ADAM12, GFUS, ESRRA, ESYT3, EEIG1, CRYL1, ADCY8, MT1B, VWA2, CMKLR1, IGF2BP2, H2AC25, CTNNB1, CTF1, CDC20, AARD, STRA6, FXYD3, MRPL36, GALM, JAK1, FNBP1, ADGRG5, OSTN, TMEM80, RAB9A, METTL21A, SAMD10, RAPGEF2, SYTL2, CD63, TRAPPC3, SOCS2, MAP3K20, NMNAT2, SRSF4, PIAS1, H1-5, ECM1, AQP7, RNF145, EIF1, TFAP2A, THBS1, ITGB3, DENND5B, SPIRE1, DYRK1A, CSNK1A1, MYOZ3, SMG7, GSN, RRAGA, BASP1, SOD1, NRG1, DISP1, CHEK2, ZNF622, ZBED6, RUNX1, LETM2, PLK2, KCTD1, ITPRID2, ZNF774, RPS24, BBS10, IRX5, TMOD3, STAMBP, TSPAN14, SET, USP10, VEGFC, EIF2B3, MSMP, CPEB4, TARBP2, LRMDA, CNKSR3, FOXN1, ARHGAP12, BNC2, H2AC16, RAD51B, UBR5, SOD2, MMP11, MTERF2, GPR61, CNST, MAN1A1, ZFAND6, NANOS1, BRD4, TMED9, GLIS1, SYBU, PREX1, ADGRG1, GLRA1, ARPC5, PPP1R3C, RUSC2, ELAPOR1, RBBP6, PIK3CA, RRS1, MCF2L, LIN7A, NIBAN1, HOXB3, TSC22D2, GPX1, ACOT11, MTNR1B, CSRP1, TUBG2, ACOX3, PRDX2, SLC38A1, AHCYL1, CTSC
